Paper: PMC6388318
Source: Rummagene, which extracts columns of genes from supplementary tables. Genes are given as human symbols even where the study used another organism, and not in the table's order.

Column: DM2019-3425291.nxml--Target
Caption: **Table 1**  The baseline characteristics of eligible clinical researchesEGFRvIIIMesothelinCE7RGD2+EBV+IL13Rα2EGFREGFR+CD133HER2CEAPSMACEACAM5DMF5YesCD133c-MetVEGFR2GPC3
Genes (9): CEACAM5, EGFR, ERBB2, FOLH1, GPC3, KDR, MET, PROM1, YES1
